Paper: PMC8163973
Source: Rummagene, which extracts columns of genes from supplementary tables. Genes are given as human symbols even where the study used another organism, and not in the table's order.

Column: mmc1.xlsx-antioxidant_sensitive_genes-Unnamed_0; mmc1.xlsx-antioxidant_sensitive_genes-SYMBOL
Caption: Multimedia component 1
Genes (149): MT1X, KHDC1, OLFML2A, B3GALT5, AZIN2, PHGDH, SLC35F2, SLC29A3, NDUFAF3, ZNF470, TSPAN10, SLC25A4, AP1M2, INMT, ZNF578, CHADL, ELAPOR1, VSTM2L, TUBA4A, GPC2, ANK3, FCRLB, CYB5R1, SLC3A2, TRAF1, UNC5B, INKA1, ZFPM2, MT2A, KLC1, PDZRN3, SYNJ2, EPS8L1, MTLN, PLAC8, PLXNB3, ORC5, CHD7, RNF25, CHCHD10, KRT17, CMKLR2, TMEM54, F8, NME3, EPHB2, PNKD, C1GALT1, SLC20A1, TNFAIP3, TMEM102, ARVCF, ARHGAP6, S1PR3, NPTXR, NUDT14, CKB, KCNB1, ASIP, SLC16A3, TUSC2, GPR63, DDRGK1, APCDD1, SLC2A8, DBNDD1, PTPRU, UGT2B7, MISO1, EDN1, SERPINB9, PHLDA3, SNRPE, GATD3, SPACA3, CYB561D2, LRRK2, SLC68A1, SUGCT, SLC16A11, CDCA4, SLC9A5, BCL2, LY96, MT1M, HSPA12A, ENOSF1, EDNRB, LYPD6B, FDXR, TMEM233, CTSF, TMEM45A, VAMP8, CXCL8, GPX1, ZNF562, PITX1, TMA7, PIM2, LBX2, B3GALT2, FSTL3, HS6ST1, SRRM3, FNDC10, FMO3, SORBS2, SIPA1L2, KCTD12, NKX3-2, HAGHL, CYP26B1, NHERF2, SESN2, SLC45A1, SPAG4, SLC46A1, MAGED4, STAC3, KDELR2, CRIP2, ULK2, VWA5A, KLHDC8B, HSD17B14, MTARC1, RHOD, S100A4, ADAM23, KRTAP1-5, TMEM131L, ZNF382, SMO, CA9, FCMR, MYZAP, MXRA5, MAP2, DPPA4, BEX1, KAZALD1, MS4A12, PDK1, DHRS13, C6orf132, UBE2T, BAIAP2, LY6E
